Paper: PMC5388332
Gene lists read by software from the paper's tables and supplementary files (Rummagene). Names were converted to human gene symbols, whatever the organism studied; row order is not kept.

Column: pone.0175104.s004.xls-Sheet2-Unnamed_3
Caption: Data set 4.(XLS)  Click here for additional data file
Genes (1630): ST6GAL1, CACYBP, HS3ST1, HMGA1, LEPROT, CSRNP3, NR2E1, SOX10, RBP1, APLP2, HAND1, KNG1, SH3BP5, SLC39A8, ARID3B, SENP7, PBK, FOXF1, PDLIM2, DCX, ATP6V1D, CAPG, NEUROD1, DPP4, FAM13A, HSPA2, TGFB1, MACROH2A1, FLII, SWAP70, SPAG9, NAALAD2, PTP4A2, SLC2A10, NMU, ATXN1, PCDHGA3, TFAP2C, PDE10A, UTP18, AGPAT5, PTX3, HECA, ZBTB16, MAB21L2, KBTBD11, TUBB3, CYB5A, A2M, RXRB, YWHAB, HSPA4, SLC7A7, PABPC3, PGM1, RAB33A, APOE, SPTLC1, SLC7A5, PCDH7, HDHD5, CXADR, HOXD11, TICAM2, A1CF, RFX4, FOSL2, KCNK12, SPHK1, TJP2, CDYL, NRAS, ERBB2, NAMPT, MYL1, WNT2B, KHDRBS3, TMEM47, OSBPL11, NFU1, EAPP, LHFPL2, RAB20, ZIC3, CYP1B1, PTPN13, AP2B1, DLK1, MT1G, KLF10, GBE1, POSTN, RAB25, UPP1, APOA1, NUP88, DONSON, HESX1, TAGLN3, PTMS, MICAL2, IGF2BP3, GULP1, TYRO3, TPM1, BCHE, TTF2, COA4, SCHIP1, SNURF, PFKFB3, DHFR, RGS13, MT1H, FGFR4, CEBPD, AUTS2, TSC22D3, FRAT2, CLDN7, UGP2, SERINC3, MCL1, LRRN3, LIMA1, KLHL41, TMEM243, BCAT1, DSC2, KMT5B, RIMS3, PKM, PPP3CA, HSD17B2, TNNC1, PPM1H, ANXA11, FUT8, JAK1, DPYSL4, GLRB, LAPTM4B, LGALS8, ARHGAP8, PRSS23, CELSR2, ZNF536, SYT11, CASK, ARHGAP29, ADGRL3, BSG, DNAJC12, APOC1, SPAG4, PAWR, EDNRA, RGS20, NQO2, NFIL3, AHCY, GPM6B, MYL7, SNCG, TNFAIP6, TRIM36, TMSB4X, TMEM45A, CDX2, RBMS3, JADE1, PRR5, FUBP3, MYL4, TEK, DLC1, HSPB1, RAB31, SLC39A6, ZKSCAN1, LEF1, KRT7, EVA1B, PIGF, B4GALT4, CNTNAP2, RAB11FIP1, TOM1L1, MLLT3, BUB1, APLNR, BCL6, EMP2, PEG3, STOM, RARRES2, NELL2, TFAM, SRD5A1, GDF1, PCDHGA1, CTSK, NDRG4, ST18, SMPX, PHYH, REC8, CPD, PPFIBP1, RGCC, PIK3R3, PCYT1B, H2AC18, SERPINB9, PDE4B, ERP44, NDC1, FGA, HOXD9, PDLIM4, MTTP, DSG2, TTR, PSMD12, VEGFD, DDOST, ERBIN, HBE1, SLC11A2, TNMD, PDCD10, RUNX1T1, UBFD1, CD200, DOCK9, MCM4, UNG, NPC2, SLC39A14, EZR, GPHRA, AIDA, CYBA, SYPL1, PMEL, LAMA4, PMAIP1, MOXD1, SLC39A4, PSD3, PDGFA, TMEM204, DERA, RPL15, SNAP25, NR1H4, KRT18, NID1, AHSP, VASH2, RALA, WDR1, OLFML2A, SALL1, RSRP1, TAF9, RUFY3, FLI1, FCHSD2, CD164, KLHDC8A, TEAD4, CD93, DNMT3B, FAM117A, SMS, BMERB1, VTN, HSPA12A, PLAGL1, PCGF3, FABP5, NKX2-5, ARL1, AHSG, ANAPC10, GABRP, PGAM1, CD24, PROM1, GCA, LAP3, DENND2B, IL6ST, C1QBP, TOMM20, ANXA4, DAAM1, CTH, APOH, HACD1, ALDOA, HSPE1, BCL7A, SOX11, KDM5B, REXO2, SERPINF2, CST1, AMIGO2, OIP5, ATG5, PAH, NPEPPS, PKIG, LGR5, SERPINA6, SOX9, MINPP1, DNMBP, ATP6V0E1, ANOS1, TRIM37, TM7SF2, CDC6, ADGRA2, N4BP2L2, CXCL14, GAP43, GCNT1, WDR82, LIMCH1, DACH1, GPC6, RAD51AP1, EGLN1, GRHL2, MYL11, ORM1, LYPD1, LAMC3, ADSS2, ANXA1, FERMT2, GYG2, ROBO1, CA4, USP46, IGFBP6, CD36, NKTR, VRTN, DCAF6, COL13A1, MCFD2, PTK7, NR3C1, DAZAP2, CTSL, ALDOC, GPRC5B, HAS2, BCR, SLC16A1, PAK2, PRKCZ, NUDT9, DPYS, PLPP3, FOLR1, DSTN, LY6E, ARPP19, TNNI1, AKR1D1, PHOX2B, PLPP2, STK39, GRK5, HPRT1, NPPA, RRAD, PGRMC2, PNMA2, THOC7, AKR1C1, AGT, PPP1R1A, CD302, PPBP, QKI, ZNF428, PEG10, PGK1, FBXO28, S100A10, ANXA9, RAB6A, COL11A1, DNAJB6, ITPKB, ALDH5A1, GFPT1, ADH1A, PYCARD, POU4F1, WWC2, CNTRL, HAPLN1, PUF60, UBE2H, MKNK2, ALDOB, GATA6, LAMP2, JUN, NPR3, GREM1, WT1, HSD17B11, HSP90B1, GOLGB1, CYTL1, HOXA1, TGFBI, PDZK1, SOS2, SLC2A1, ASS1, ITGB5, CIZ1, METTL5, HOXC5, SC5D, STMN4, LGI1, NPHS2, DLGAP4, SLC25A12, BMP7, PALM, MRPL17, SINHCAF, SLC4A1, HOXA9, PKP4, SLC25A13, GNG12, IGFBP1, FAP, PHLPP1, IGFBP3, PTPN12, NDRG3, PCDHGA11, MEF2A, PLTP, CA3, BCL10, GLB1, ZEB1, PRL, MAP3K9, GRPEL1, CCNG1, EVL, NT5E, CHRNA1, NRTN, BPNT2, BNIP3, HOXB5, TMEM131L, PGA3, HOXB9, EIF1AX, HMGA2, GSPT1, SNX2, SLC30A1, APRT, MAN2A1, BAZ1A, KDM6A, SKIL, CALM1, CAMK2N1, IFITM1, SLF2, GRB14, PCDH9, UBE2A, GPSM2, PAPOLA, MFAP4, ALG8, RCHY1, MBNL1, EIF4E, PIK3CB, FOS, CDK7, LEMD3, APP, PERP, GATA3, GABARAPL1, CRYZ, DDC, TRIM38, BCL11B, LEPROTL1, ITGA6, GMDS, MOSPD1, LEFTY2, ATP6AP2, MSN, MCUR1, SLCO2A1, KLF12, CDC14B, RAP2C, HOXD1, ARHGEF9, TOR1AIP2, PPAT, PLCB1, SLC30A5, CCNC, VCAM1, MYH6, HHEX, MT1HL1, UBE2L3, ALAS2, PCOLCE2, ASCL1, NRBF2, MANBA, PODXL, PRIM2, GADD45A, GAS1, FAM216A, SHOX2, CA2, MYL2, DKK2, SOBP, APC, SST, MREG, ZNF217, ATP1B3, GRSF1, ARID3A, CLIC4, PAK3, ORC2, PHACTR2, HK2, PDHB, CTNND2, CASP6, RSL1D1, GNG3, CDKN1B, SEPHS1, NFIB, DOK5, SOX15, GALNT12, ERG28, ANKRD6, PSEN1, IGFBP2, FNBP1L, SLC31A1, CCNG2, MYL3, TUBA1A, HOXC6, EDN1, KIF15, GRIA2, HADHB, VASH1, CNIH4, P4HA1, SLC35D1, CCKBR, CDH1, TRIM44, FOXC1, BAMBI, ANXA3, TPR, TNFRSF21, YIPF5, SCAMP1, AKT3, TLE3, NHERF1, PPM1E, LPGAT1, EDNRB, R3HCC1, S100P, GMFB, PRRX1, IFITM2, GLDC, CAPZA2, TNIK, NPPB, NDRG1, NHLH2, ETF1, SLC3A2, APOB, VWA5A, BCL11A, CRIPTO, LYN, RBM15, DDIT4, ESRP1, HPGD, AFP, GSN, NBEA, GCNT2, CALU, MYF5, TSR1, COL2A1, RGS4, RPRD1A, PPP1R17, EFCAB11, DIXDC1, CST3, PRNP, G0S2, PRKAR1A, PKP2, EXOSC5, EBF2, HOXD4, CETN3, TRPS1, RNF144A, CLIP2, TRIM2, LSR, VMP1, MRC1, HOXA2, CCDC88A, MTDH, SMAD2, CALD1, ZNF423, PLP1, KCMF1, NHLH1, CXXC4, AKR1C2, TACSTD2, C6orf62, MSX1, RTN1, CGA, SNAP23, CKM, STXBP1, NUP54, RELN, NOVA1, ENC1, OLFM1, SUMO1, MAFF, NELL1, RYBP, PLPP1, MFGE8, CPS1, PPID, ACTN2, ARFGEF1, BACH2, TNFAIP8, SPTSSA, ARG1, JAM2, GAD1, MTUS1, ALDH6A1, MAP2K1, H2AZ2, POLR1D, NCKIPSD, JADE3, BASP1, SERPINA5, HILPDA, ELF3, PARD3, RND2, APOC3, CMPK1, SORBS2, MAGT1, GDAP1L1, HHIPL2, CXCL12, ACSS3, INA, BDH2, ADH6, NMT1, SERBP1, PHF2, MLLT11, MEIS1, HLA-C, LOX, RIPPLY3, SMARCA2, PLOD2, BHLHE40, HOXA10, WNT5B, TTYH1, PLIN2, SGK1, SLC36A1, COCH, CD300A, HBZ, NDNF, ANXA7, M6PR, OLIG2, L1CAM, FZD6, TSPAN6, CEP170, TBC1D9, CA11, CSRP3, NDN, SLC5A3, APBA2, PGAP1, DMD, LEPR, TF, CD9, HOMER3, LLGL2, MYO10, CDX1, MEX3C, FASTKD1, UCHL3, CENPF, HBA1, PDLIM1, ACSF2, BMP2, FBN1, MYCBP, MME, MGAT2, CDS2, RPS20, ZIC1, CLDN10, TTN, DECR1, EFNA1, FZD1, MT2A, CSRNP2, PF4, SMAD6, DSP, NPY1R, FOXA2, ELAVL4, LMO3, TRIO, ARF3, MPZL1, CD44, NUP37, CPVL, CD55, RDH11, CDX4, SLC2A3, AMMECR1, KDELR3, PMEPA1, C14orf132, MRS2, IFT88, RALGAPA1, VEGFA, APOA4, DESI2, ST8SIA1, SPTLC2, ZNF292, QSOX1, PPP1R3C, DDHD2, SPINK1, PRR13, NUDT4, GGA2, CDH3, LPAR6, CDC42EP4, TFPI, ACTA2, NLGN4X, MICA, GYPB, RBM8A, LDB3, THBS1, HLX, GRN, HBA2, RGS5, PIEZO1, TTC3, ZNF91, CUL4A, SLC16A3, TRAF3, BGN, MYLK3, IFI16, PRKCI, JARID2, PRSS8, PTPRN2, KRT23, MYC, ATP8A1, TMEM35A, DCTN3, LARP4, MAGED2, EXOSC8, TERF1, TSPAN5, ERG, LAMB1, MYF6, COL5A1, PSME1, PPL, HDAC1, ASGR2, POU5F1, IGF1, SYNGR3, ELAVL2, ITPRID2, ATP6V1C1, SLC29A1, SDHD, HEPH, DACT1, GLUL, KIDINS220, WARS1, LRBA, CTPS2, PLEKHB2, TNC, OAT, CRMP1, SGPP1, KCNS3, ISYNA1, SACS, KRT8, PDIA6, SPRY4, HNRNPDL, COBLL1, CHMP2B, DLX2, ANKZF1, CAPN6, TUBB2B, CLDN3, SERPINH1, CSPG5, MT1X, MXRA5, PTPRZ1, AUNIP, CLNS1A, TP63, NNT, BCL2, DZIP1, SAT1, SDC1, SLIT1, ZRANB1, YBX3, RGS10, AMPH, NCALD, LGALS1, HBG1, GJA1, TM4SF4, MPC1, MBOAT2, APOLD1, ABCA1, SLC1A3, PRKD1, KATNBL1, APOC2, BAZ2B, TPD52, FEZ1, MTHFD2, POU5F1B, CCDC92, COL6A1, HAL, MPEG1, PDZRN3, MAPT, POLI, SLC7A11, DPM1, NUAK1, CLDN4, GPR37, DARS1, TMEM14B, FHL2, SORL1, ANGPTL3, SNCAIP, ACTR2, MXI1, FXR1, LIPG, TUBB2A, DOK4, PAK5, PGM3, TGIF1, IGSF1, SPOCK1, RABL6, IL13RA1, LHX2, MAP7, FGG, TBX2, ACOT2, SH3BP4, CD99, PRDX1, HSPA5, ROBO3, KIF5C, PFDN4, INSM1, MBD2, F2RL1, RPE, AHI1, ANK2, NR2F1, IGFBP7, SMN1, COL6A3, SRGAP3, COQ2, FOXG1, EN2, NEUROG1, NPM1, APOA2, FLRT2, HOPX, IER5, SLC1A1, FKBP1B, NBPF1, ARHGDIB, ASF1A, KLC1, TAF7, ERLIN2, DUSP5, FST, SOCS2, KYNU, REEP1, HEXIM1, SIX2, MYH9, ULK2, AMOTL2, MCOLN3, L1TD1, IFT27, EPS8, MECOM, ABI1, THSD7A, TMEM176A, HMGCS2, ATP1B1, TFAP2A, TBL1X, RAB22A, SCN3A, ACAT1, VPS4B, SPINT2, MMRN1, RARA, RABGGTB, EPCAM, MAPRE2, GAS2, EWSR1, STEAP1, MT1E, SERPING1, RND3, MYH3, ZMYND8, CHEK1, SULT1E1, CRTC3, PIEZO2, NSG2, TPP1, FRZB, CPE, LGR4, RAB38, CDC50A, MPPED2, ZFAND6, CCND2, C1GALT1, GPM6A, FRMD4A, GUCA1A, TM9SF3, PDXDC1, SOX3, TNNT1, TRO, LRP2, GCH1, USP9X, PDGFC, CTSE, UST, DNM1, ASMTL, FZD7, BST2, SOX17, SLC1A4, TRANK1, EDN3, VTCN1, NCAN, SMARCD3, MAP2, S100A11, ACTN1, PPM1B, BPGM, KRT19, AMBP, PTCH1, TMED10, GLI3, ALPK3, NPTN, DKK1, HBG2, ADGRB3, HRG, CLDN6, PKIA, VAMP7, DAG1, ITIH2, TMEM151B, ZCCHC24, LAPTM4A, TMEM123, ANKS1A, ADM, SERPIND1, CTSV, LGMN, STK24, ALDH1A2, ALDH1A1, SACM1L, SPRY1, LIPC, DDAH1, AKAP11, LUM, IGF2, CDO1, TNNC2, FAM3C, HLA-B, MAB21L1, ENO1, RAB9A, THBD, NCAM1, WFDC2, CHD3, GSTA2, VAMP8, SPC25, ATP10D, FABP1, P4HA2, RGS2, EPHA1, CYP26B1, TWIST1, KCTD12, DERL2, CA14, CUX2, ZMYM6, TAF1D, CHD9, THOC6, CDC23, APLP1, DCLK1, COL9A3, RAP1B, ATP1A3, C3orf52, HEY1, NUDT3, ZMYND11, SLC7A8, MYH7, LAMP5, PRDX4, ITIH1, GALNT7, PCYOX1, HOMER1, LGALS3, H1-1, NUDT21, CEP76, FAM89B, C1orf115, GGH, NTRK2, IL11RA, ELK3, GPI, PAX6, TRIP10, CDH10, CAT, ATXN3, STX3, TTC28, GPX7, SYT1, PCSK5, PLG, HOXA5, SFPQ, INSIG2, TASOR, FMOD, TPST2, TGFBR3, ACKR3, NPY, RREB1, TSLIG3A, GOLPH3L, KCNQ2, WIF1, TIMP3, ZC3HAV1, NFYB, COMMD3, GASK1B, WEE1, COLEC12, CRABP1, AHNAK, RNF128, MARCKS, RBM7, AQP1, LYPLA1, MRPS30, SULF1, DES, F11R, KAT6A, PTBP3, F2, TOB1, TAGLN, MN1, PHF20, GREB1L, FGF4, SERPINA4, MOB4, IQGAP1, ANXA2, DCAF7, HOXC10, NAV3, SEMA3A, CHST2, MEGF9, MYOZ2, CLU, AZIN1, PFKP, FABP7, MTMR4, TFAP2B, FGB, EIF2AK3, RAI14, NEB, FGF17, MTIF2, CERS6, TRAK2, TOX, CYP26A1, ARHGAP45, ADAMTS1, SERPINF1, FKBP4, TNFAIP3, CAND2, RPP25, TNS1, SHANK2, INPP1, NEFM, SOX4, AK1, EPAS1, MT1F, TM9SF2, ATP7B, POU3F2, CDIPT, GADD45B, MFHAS1, JAKMIP2, AKAP9, GYPC, PRIM1, ATP1A1, PTPRF, ZFHX3, ARNT2, CNDP2, GLT8D2, KLHL7, EEF1E1, AGO1, GSTO1, OXR1, GLRX, NRIP1, MAP1B, DERL1, WDR47, FKBP11, TPI1, BCKDHB, ANGEL2, GDI1, CD1D, CENPE, STXBP2, HACD2, NUAK2, SEMA5A, APC2, CCNL2, EFS, PMP22, PCTP, ZFP36L2, HOXA4, SLBP, SLN, EMX2, SETBP1, ATP2A2, PRDX6, KDM3A, TCF7L2, ALPL, DDAH2, MTCL1, GSTM2, B3GNT2, DCPH1, CEP15, ABCG2, JUP, EN1, MYL9, TRIB2, HERPUD1, RASSF2, FGFR1, CITED2, PAX1, ACTA1, SPTA1, CAPN2, LY6G6D, MEOX1, SIX1, DMAC2L, SGCE, MCAM, RAB3B, DENND1B, ANKRD36B, WWP1, POLR3G, KPNB1, SNCA, MEOX2, LAMA2, GSTA4, HEATR1, LDHA, MAGI2, SCRG1, DUSP6, GAL, FOXH1, MAP4K1, GPRC5C, CCDC93, THBS4, IGFBP5, UBE2K, RBP4, NEFL, NNAT, NBPF14, KDR, ELOVL6, KIF1B, HGF, TPM2, RTL8C, ANXA8L1, TBXT, MEF2C, PCP4, HSPB7, DNAJA2, CRH, SERINC5, MRPL13, HOXA6, MSH2, FN1, AP5M1, JADE2, UBE2G1, TMEM135, EPHA3, SEC24D, TMEM255A, CDKN1C, SLC35F2, ST3GAL6, DYNC1I1, AP1M2, COL4A6, ING2, CYP3A7, METTL16, PCOLCE, FBXL7, NEBL, SYNPO, FAM162A, FAM110B, APPBP2, RBM47, RIPK4, ADAM10, PPP6R2, CEBPB, CTSC, COL18A1, OVOL2, SERPINA1, PCDHGC3, SMPDL3B, LAMA5, NTS, F12, NR2F2, RBM3, STMN2, PITX2, ALB, BTG3, PABPC1, LIFR, DLAT, EIF4E2, OLFML3, ELOC, SHTN1, PACS2, HLTF, EIF4B, DUSP9, NFE2L3, USO1, SERPINE2, KCNK1, LRRC17, GPR20, S100A13, CBS, ARL4C, HGD, GSTM1, QPRT, MYOF, ZFHX4, SHMT2, CHMP2A, GUCY1B1, MST1, GSTM3, PTGES3, AQP3, NEDD4L, PTPRG, BMP4, STC2, AFF1, MKI67, RAB1A, AGTR1, NQO1, ELOVL2, GFPT2, DDR2, RCBTB2, VSNL1, TMEM50A, FOXD1, AMD1, GDPD2, PABPN1, ZNF148, MBNL3, SEMA4D, DICER1, RRAGD, G3BP2, ABAT, SNAPC1, DPPA4, KLF7, CPB2, PRODH2, CNPY2, ANXA5, DIAPH2, PLN, ARPC2, PNISR, TUFT1, CHST7, CFLAR, ARG2, RTN4, TGFBR2, NGFR, OAZ1, TNNT2, CNR1, P3H2, HOXD10, CREG1, ATAT1, IRS1, ST6GALNAC4, DMXL2, PEX2, ATF3, KANK1, HTATIP2, ATP6V0E2, GNL3, ATP1A2, HOXA11, ZNF710, CERS2, WLS, EBAG9, PUS7, SCUBE2, MTMR2, ALCAM, TERF2IP, RRAS2, ITPR1, SEC23B, MYO6, STC1, SCNN1A, SDC4, CALCB, TMEM176B, TRAPPC6A, EMCN, PDIA5, CRIP2, PTN, SPINT1, APOM, RUBCNL, TMED2, SKAP2, LIN28A, ZBTB20, TYK2, LPCAT1, TFPI2, GPN3, PRPH, ARPC3, REV3L, OSBPL10, TDP2, ETS2, RALGDS, RBPMS, SSR1, NID2, CHST15, SH3BGRL, ADGRG1, MYCBP2, PAMR1, RNF11, TGFB1I1, PDK1, HSPB3, H2AC25, PNPLA4, TMEFF1, MAZ, DNAJB9, COA1, RADX, TCF12, EYA2, LAMC1, PCBP4, ASGR1, PPT1, RPS6KA2, DNAJC6, MIF, PAICS, AKT1, NETO2, PTPRO, CXCR4, CNN1, WSB2, SERPINC1, RGL1, PDLIM3, SELENOP, RTCA, SLK, FAT4, DCHS1, ARMCX2, EPB42, HOXD3

Column: pone.0175104.s002.xls-Sheet1-Unnamed_2
Caption: Data set 2.(XLS)  Click here for additional data file
Genes (1216): ORC5, FXYD5, SLC22A23, ALDOC, CREG1, IL33, CUL4B, KPNA4, RPS4Y2, KLF1, LDHB, ARHGAP1, PRKAR2B, LAMB3, PEX3, IL18RAP, LRPPRC, ALYREF, CHIC2, ZMIZ1, HAPSTR1, GNG11, KISS1R, MYRF, CTNNA1, HMGB3, VHL, PPP1R14C, SDC3, EEF1E1, ZBTB24, GCSH, PBK, STAT2, UBE2F, CLDND1, NPC2, CA8, MYH9, GP1BB, SLC22A1, GPR183, BET1L, RRP15, WDR13, WEE1, GINS2, MT-ND6, SPRY4, CBFA2T3, AIM2, ADAP1, DOCK2, SLC10A4, CPT2, ARHGEF6, TNK2, CAPG, CASP9, AP3B1, RABAC1, NR2F2, RDH10, LYAR, SLC9A1, ERCC1, PNMA1, COL22A1, MCM2, GMFG, MRPL19, SDC4, PRKACB, CTSB, HDAC5, CR1L, ADRB2, ANK3, RECQL, PHGDH, ITGB5, CCNA2, EMILIN2, KLF6, PKP3, NOC3L, RGCC, AK1, VGF, ZNF175, DPF3, MYH10, ICAM4, MRPL45, COL7A1, H2AC20, LGALS1, HLA-E, DUSP11, RPIA, CD44, COCH, CDCA3, IRF7, DDX27, GYPA, PSMB10, ATF5, ITGB3, ASPH, CFAP45, LASP1, ICAM5, SNX5, TM2D3, EI24, GAMT, NHERF1, CHMP5, AXL, DDX49, DDX39A, PCNA, HNRNPK, TINAGL1, SLC40A1, ANGPTL4, IL11, PDGFA, TBK1, RAN, MCM3, PIM2, PSMB7, ADGRE2, AHCY, PDCD5, H4C4, TNFRSF1B, APOE, RCC1, RAB13, ORC1, SIGMAR1, GYG1, ATG12, RNF138, ING1, ZHX1, ZEB2, MRPS34, ULK1, EPCAM, GATD3, NME4, SLC25A4, BTG3, YBX3, DNAJC4, EIF4G3, PTMA, RAB26, TLNRD1, UTP4, VASP, NQO2, GSDMB, JOSD2, SPNS1, PLSCR3, TMEM54, TGM2, PAEP, CXCR3, FYN, ATG4B, EIF4EBP1, COPA, NAB1, SAT2, ICAM2, PAK1IP1, SKP2, RAB40C, G0S2, COPG1, TIMMDC1, HPGD, H3-3B, CYTH2, CCND2, BIRC7, BBLN, VENTX, NUMB, CORO2A, DDIT3, H2AC18, TNFRSF1A, MYL4, TOR3A, KLK1, PAPSS1, MRPL1, YARS1, MIDN, HCFC1R1, MTFP1, NIF3L1, CLIP2, GAL, HNRNPA2B1, PLP2, VAMP8, TFRC, NT5M, ARID4B, INPPL1, EEF2K, FBXO32, MTMR4, NTSR1, SOCS1, FABP5, SYVN1, SLC37A4, DOT1L, MND1, IPO5, ACAT1, ENO3, HRAS, ATP2A3, NARF, SMYD3, SPAG4, KLF13, LDHA, AGPAT1, POLE2, SELENOM, HBZ, CCNL2, TREX2, SRSF1, PLEKHO1, IGFBP6, LIMA1, TERF2IP, EZH2, EML2, FRMD8, MXD4, SSBP1, IRF1, H4C3, EPHB6, ITPKA, DUSP1, TSPAN17, ODC1, S100A16, TUBA1A, TMSB4X, GDF15, FLNC, MPO, UBXN6, ABCB10, DDX18, EBNA1BP2, RELN, OVGP1, TSPAN5, NOP56, MCM10, HBD, UBAC1, IL17RC, PPP4C, HNRNPU, SARDH, H4C8, NQO1, CUL4A, GRN, TCP1, CHORDC1, SAP30, VCP, SFPQ, SDSL, NTHL1, SLC30A3, ZNF282, FGFRL1, PINK1, RNF19A, AMD1, EHD1, CELSR2, HDHD5, DNAJC1, MRPL32, GABRE, SP100, TPD52L1, ARV1, FADS1, SH3GLB1, SH2B3, GEMIN5, S100A11, STYXL1, RHAG, MRPS18C, TEAD4, SORD, TNFSF15, TAPBP, CAT, HBEGF, CBLB, NUP210, F11R, SCYL1, IFI27L2, UROS, BAMBI, MAPK8IP1, KCNMB3, AKAP12, SMN1, NINJ1, DAPK1, ACTR1B, RPS6KA3, MBD4, PFAS, FBL, IRAK1, CD52, COL6A3, OPTN, TMEM9, SEPTIN5, ZNF296, HAGH, VCL, OAT, MMP1, LIAS, TIE1, CHPT1, ACVR1, SERPINE1, SFXN1, ERLEC1, NDUFA5, INSIG1, RRP9, SLC22A4, LTBP1, MSRB2, ANKRD10, USP1, TNFRSF10B, ALDOA, CES2, RHOC, FAM8A1, ITGAX, S100A6, CRYAB, DMBT1, CBX3, SH3GL3, SYNGR2, TLE2, PPP1R15A, CLIC2, ST3GAL5, H2AC25, ERP29, MT2A, CCT6A, MYBL2, AARS1, URB2, EPHB4, RFC5, TSPAN4, GCAT, SEC24D, CES1, UPP1, NAP1L1, B2M, SURF2, NDUFAF4, PYCR1, PUS1, IER2, FAM120B, GFPT2, RNF20, MAP3K14, FSD1, CBX6, UBE2H, CITED2, CXCL8, TXNIP, E2F2, ARFGAP1, XK, RRAD, BCCIP, IFI6, LMCD1, SGK1, ELK1, SNTA1, PTPRN, ING3, NFE2, IL4R, NEFH, EPRS1, MRPL18, SPAG9, CTCFL, BNIP3, GADD45A, RPL34, MAPK13, LRRC8A, TOMM40, DUSP5, BAK1, NPTN, ACADVL, PUM3, HTRA3, IDH2, LMNA, CALU, SMTN, ARHGAP22, PSMD2, MGST1, ASNS, UTP14A, TERF2, COQ8A, KIAA1143, ASF1A, ANXA5, HMGB1, BHLHE40, SQLE, C14orf93, EBAG9, TLN1, SKA3, TKT, PLIN3, RAD54L, PRMT6, CRELD1, CNOT12, HMGCL, NXF1, DAB2, SLC25A19, POLR1G, EIF3C, FUS, LPAR5, VIM, TNFSF9, SMOX, ATP6V1D, CMIP, SFXN2, STMN3, SLC25A13, SYNCRIP, ALAS2, ANXA1, RAB24, CTSV, ZNF239, RIOK1, PPP2CB, ZNF274, HNRNPD, PTP4A2, TMEM131L, PRDX5, CCDC85B, TCIRG1, CCND1, ITGA2B, FLT4, FECH, OIP5, ATP23, SRC, TMSB10, RPF2, DHFR, DEPDC1B, ATP5MG, S100A10, TAGLN3, CTNNAL1, ABI2, NUDT6, PACSIN1, DAGLA, LAMC1, S100A13, PHC1, UBIAD1, MMP19, TMEM63A, HBA1, CELF2, KLF9, PTPRF, NRGN, LIMS1, INHBA, SHC4, SP6, SRM, LYPLA2, STC1, KIF2A, FLNA, P2RX1, FRAT2, SLC27A2, GRWD1, HBA2, REXO4, CYBA, SIGIRR, CAP1, GRAP2, PCOLCE, DYNC1LI1, DLAT, MRPL17, BCL2L1, KLHL5, DNMT3B, CMTM6, SLC27A5, NMRAL1, SNX2, SLC5A6, MGST2, HEMGN, CD69, THAP7, FOS, AGO2, ZSWIM8, HNRNPH3, POLR1D, STARD8, DIMT1, IQGAP1, ASH2L, AHCYL1, SLC38A2, ITM2A, SH3BGRL2, TRA2A, DENND1A, FKBP1B, LMNB2, ENDOG, BTG2, CTBS, CD163L1, SH3KBP1, DNAAF2, PGAP6, SMCO4, SOCS2, TMC6, MALL, CHMP2A, MC1R, POGK, ANK1, FAM89B, ST6GALNAC4, MICAL1, MRPL34, GUSB, CDK4, GALNT2, ZDHHC8, TUSC3, PHB1, ERRFI1, ECM1, ZER1, CAPN2, FOLR1, DAD1, FKBP4, ANP32A, ACSS2, SET, PYGB, GFOD1, PCYT2, HSF2, AREG, IKZF1, ARC, NPM3, SH2D2A, KPNA2, NNMT, SLBP, F2R, POLR3K, SCD, ELOB, MRPL16, KYNU, STK4, MTHFD2, COA3, PLCD1, HTATSF1, TRMT5, MLYCD, PPT1, GAD1, VAMP5, TXNL1, PEA15, GTPBP3, TOM1, ZBTB17, CCT2, QSOX1, TRPV2, EIF2B3, KRT10, LSS, TAF4B, PFKFB4, CCR7, SUMO3, PMF1, ZNF432, MBNL2, NFKBIA, FGFR3, BTK, SAT1, GSR, ERMAP, SEC22B, TFAM, CENPM, PRR3, SSBP3, SPARC, NASP, CDC42EP5, CDK5RAP2, CDC42EP1, ADAM19, TNFRSF21, MYC, NBR1, C12orf57, PRKAR1A, GATA2, NUDT8, KCTD5, ATP6AP1, ACRBP, EIF5, HMGA1, TSPAN32, ABCF2, MYB, ROR2, ID2, HIC2, CCDC59, HSPB1, KRT8, TPM4, RBPMS2, ATP5IF1, CD300C, BTG1, HDAC2, TSC22D1, NRM, SRSF3, TSPAN9, HNRNPM, IDS, MRPS6, GSN, CSRP1, BTBD2, TNFRSF12A, PIR, SLC11A2, GDPD5, UBE2G2, RSPH3, NAMPT, TP53BP1, ASGR1, BLVRB, CXXC5, GDI1, SQSTM1, FGFR4, VMP1, ANTXR2, RAB4B, SLC27A3, ZC2HC1C, DNAJB5, SOX18, ARAP3, FBXO27, SNRPE, AHSA1, LARGE2, NUCLEOLIN, STAR, MKLN1, CCL7, NMI, PXN, SYP, MAP4K2, COMMD3, MRPS12, VPS26A, NR4A2, STX3, PELI1, HOXB8, SERPINB1, CIAO2B, ST6GALNAC1, GABPB2, POLR1B, SLC20A1, SLC17A5, CDKN1A, SLC39A8, DKC1, APLP2, CARD11, TUBB6, RAD51C, COL6A2, HSD3B7, ITPR3, PAICS, RGS2, MAGED2, SAC3D1, HMBS, POLR2H, SDHA, TCF3, TRA2B, TMEM97, RGS16, ME1, APBB3, UXT, JAK1, NAA30, PTPN7, MFGE8, RAMP1, GOSR2, CREB3, YWHAZ, GAR1, KDELR2, GALNT6, LY6E, MRPL3, TPST2, HHEX, PSAT1, CTDSP2, ITPR1, RRS1, HAGHL, SPRY2, SDHAF3, LRRC8C, DDX21, EZR, RRM2, GRPEL1, DDX10, FMC1, NUDT14, CALB1, SNRNP25, STOM, PRKAB1, DCSTAMP, EHD2, NIT1, CASP6, UHRF1, TMEM123, BMP2K, ARL4A, PAPPA, MTIF2, MRPL35, GPR3, CDCA7, CYFIP1, TMEM14B, KDELR3, TMEM183A, AK3, ADSL, LRP8, TRIM8, FAM216A, BLMH, NRIP3, TMEM74B, TRAP1, PLSCR1, ANXA2, ARID3B, MED15, MAGEB2, E2F5, ZNF212, COL5A3, LYN, LTV1, PKM, MRPS33, CTSL, BCL6, DMTF1, DDAH2, SCARB1, MAP1LC3B, HDDC2, C3, FOXA1, YEATS4, LDLR, PTK2B, MT-CO1, ENTR1, SF3A3, PHLDA2, SRSF2, GATA1, ATF1, RAP1A, AUP1, FBXO5, ZSCAN9, SLC12A9, USP49, TNFAIP8, DOCK6, ACTG1, HSPE1, GYPC, TUBB, SHC1, COPB2, CCL3, LMO2, ATP1B1, GYPB, C11orf68, CST6, SNRPD1, RUVBL1, PHLDA1, ACSL1, KRT15, SNCG, C1QBP, TSEN15, TAX1BP3, EBPL, ARHGAP10, SPTB, NOSTRIN, FURIN, PHC2, NOTCH1, ATG7, SIL1, MEF2C, LAPTM4B, BAIAP2, NDRG1, FERMT3, HOMER1, PDE6D, GEM, ID1, TSPAN13, ISCA2, RBM14, IL2RG, RAB3IL1, TFPI2, TPP1, KLC3, MSH2, BRIX1, ACVR1B, PPP1R18, CCS, RPUSD2, CD93, CEBPB, FOSB, MAPK7, SIAH2, ENC1, ARFGAP3, IDH1, CCT5, MRPL12, HOXB9, NMU, MANBA, GPR162, SDF2L1, GEMIN4, EMP3, RAC2, PCED1A, PRSS21, PLOD1, CITED1, NFKBIE, CAVIN2, OSBPL7, MANF, CCNDBP1, MCL1, PAFAH1B3, HCST, PRSS2, PRKCD, GFPT1, GABBR1, NDFIP2, CSE1L, MYO18B, SLC25A10, FBXO8, GCHFR, LRRN4, TIMM10, ZMYND8, DHCR7, CXCL2, LRP10, LITAF, CLDN12, LACTB, PRDM1, RASA3, RPS26, RRAS, KCNH2, GLOD4, U2SURP, CBX1, ACTN1, KEL, ZNF185, DUT, RNF149, BAG2, RGS3, PSMD13, HEY1, TIMP1, CIB1, PIK3CG, NUP160, IMP3, FKBP1A, SIDT2, IFI30, HS3ST3A1, WDR1, SOX8, TPT1, PLAU, MMP25, TRIM39, FNDC4, DYNLT3, NT5E, ISG20, CAV2, AMPD3, YPEL5, PLAUR, CAST, KIF3B, HPCAL1, DCLRE1B, KLC2, ARHGAP17, PTPRH, SNTB2, SLC67A1, MRPS17, SLC12A4, CD63, PGRMC2, GADD45B, HSPA14, LPIN1, CD9, NOP16, REPIN1, RARA, MARF1, GTF3A, THAP4, EGR1, ETV5, SERTAD1, PRPF19, SNRPF, RTN4, TNNI3, TAF12, ARHGEF16, MRPL40, PLXNB2, MICA, ZNF22, CLN6, MAPK3, IGFBP4, HSPA5, ARCN1, COLGALT2, SLC39A3, PCDH1, EGR2, NPC1, PPP1R11, VPS9D1, SNCA, EDEM1, ZFP36L1, BNIP3L, MT-ND5, MRTFA, KIFC3, MAP3K6, RPL13A, STAT5A, PWP1, REEP6, RBP5, TCP11, PTPN1, CCM2, STX1A, ZIC2, USO1, SPTA1, MYL6, ZYX, GART, ORAI2, TIMM8B, RPP40, DLK1, PLA2G12A, FOXD1, ZFP36, FDXR, GYPE, KCNK3, DCBLD2, NME3, HILPDA, MLLT11, PMAIP1, UNG, RHBDD2, HNRNPDL, CEP170B, AMFR, SH3BP1, POLR1C, CXCL3, GZMB, NFIA, RIOX2, PPP1R16B, CYP11A1, HBQ1, MYH14, ARMC8, PCGF2, IER3, TYMS, TSPOAP1, CSRNP1, MLC1, MRPL13, PNRC2, STXBP6, WNT5B, UGDH, GNB1L, HMGCS1, JARID2, ITGA5, GALNT1, STK10, BMP1, AP2S1, XYLT2, CDCP1, HLA-DPB1, CMTM3, SLC7A8, FAM50A, EGR4, ARL2, SERPIND1, NDE1, LCP1, LYL1, DHX37, PSME3, TRIP12, CD2BP2, FKBPL, ITGB3BP, NFIL3, CNOT7, CSF1R, RNF34, CENPA, P3H3, ITGB1, SRRT, HCLS1, RAI14, CDC7, UCP2, SLC3A2, ELOVL6, RHBDF1, PIM1, BID, DRAP1, MR1, CDCA4, CPNE7, PGM3, IGF1R, CTPS2, AHSP, AKR1C4, FAXDC2, ZNF655, PWWP3A, TLCD3A, SHPK, P4HA2, EFNB2, GMPR, ELL2, DNAJC7, PDCD4, PPP3CB, ZNF593, EGR3, SLC44A1, MAP3K7CL, SHMT1, CCT3, LSM6
